Gene lists read by software from the paper's tables and supplementary files (Rummagene). Names were converted to human gene symbols, whatever the organism studied; row order is not kept.

Genes (15): AHCYL1, AHCYL2, AMD1, CBS, CTH, DMGDH, FOLR1, MAT2A, MAT2B, MTHFR, MTRR, SHMT2, SMS, SRM, TYMS
Column: main.nxml--Protein
Caption: involved in demethylation when the cancer cells reverted from methionine-addiction to methionine-independence (Figure 2B, **Tables 1**)  Expression of genes related to methionine metabolism in methionine-addicted cancer cells and their methionine-independent revertantsp valueMethionine synthaseMTRRMAT2AMAT2BSerine transhydroxylmethylase (cytoplasmic)SHMT2MTHFRFOLR1TYMSMethylthioadenosine phosphorylaseAMD1SRMSMSAdenosylhomocysteine hydrolaseAHCYL1AHCYL2CBSCBSLCTHSarcosine dehydrogenaseDMGDH

Genes (17): APOBEC3G, CA8, DDX3Y, DES, FAT4, FOLR1, GAS1, GLIS3, HBB, IL32, ITGBL1, KRT32, KRT81, PPM1N, PTH2, TENM3, TM4SF18
Column: mmc1.xls-Supplemental_Figure_3_-_Two-fol-Gene_name
Caption: revertant cells from the HCT 116 cell line and the H460 cell line. In **Tables S1**  Table S1. Genes with expression levels that are significantly different between methionine-addicted cancer cells and methionine-independent revertants in HCT 116, related to Table 1

Genes (128): ALKBH1, ALKBH2, ALKBH3, ALKBH4, ALKBH5, ALKBH8, AS3MT, ASMTL, BCDIN3D, BUD23, CARM1, CARNMT1, CMTR1, CMTR2, COMT, COMTD1, COQ3, COQ5, DMAP1, DNMT1, DNMT3A, DNMT3B, EMG1, FBL, FTO, FTSJ3, GAMT, HEMK1, HENMT1, HR, JMJD1C, JMJD6, KDM1A, KDM1B, KDM2A, KDM2B, KDM3A, KDM3B, KDM4A, KDM4B, KDM4C, KDM4D, KDM5A, KDM5B, KDM5C, KDM5D, KDM6A, KDM6B, KDM7A, LCMT1, LCMT2, LRTOMT, METTL1, METTL13, METTL14, METTL15, METTL16, METTL17, METTL23, METTL25, METTL26, METTL27, METTL2A, METTL2B, METTL3, METTL4, METTL5, METTL6, METTL8, METTL9, MGMT, MRM1, MRM2, MRM3, NDUFAF5, NDUFAF7, NOP2, NSUN2, NSUN3, NSUN4, NSUN5, NSUN6, NTMT1, PCIF1, PCMT1, PCMTD1, PCMTD2, PEMT, PHF2, PHF8, PRMT1, PRMT2, PRMT3, PRMT5, PRMT6, PRMT7, PRMT9, RIOX1, RIOX2, RNMT, SETD3, SPOUT1, TGS1, TMT1A, TMT1B, TPMT, TRDMT1, TRMT1, TRMT10A, TRMT10B, TRMT10C, TRMT11, TRMT112, TRMT13, TRMT1L, TRMT2A, TRMT2B, TRMT44, TRMT5, TRMT6, TRMT61A, TRMT61B, TYW1, TYW2, TYW3, UTY, WDR4, ZCCHC4
Column: mmc4.xlsx-Sheet1-Gene_name
Caption: changes were not common to the revertants of both colon-cancer and lung-cancer cell lines (**Table S4**)  Table S4. Expression of the genes for methyltransferases, other than protein methyltransferases, in methionine-addicted cancer cells and their methionine-independent revertants, related to Table 1

Genes (84): ABCA7, ABCA8, ADAMTSL4, AHRR, ALKAL1, ANKRD37, ANO1, ANO3, AREG, ATF3, BCL3, CASZ1, CD274, CEND1, CITED2, CNTNAP1, CYP24A1, DAAM2, DEPP1, DIO2, DKK3, DNM3, ECEL1, EGR1, ELF3, ESM1, FAM174B, FGA, FGG, FOS, FRAT1, FRY, FST, GFPT2, HAL, HDAC5, HILPDA, HSD17B13, HYAL1, ID4, IFITM1, IGFBP5, IL1A, JDP2, KBTBD8, KCNMB4, KCNU1, KIAA0040, KLF9, KLHL24, LRG1, LTBP1, MRC1, NATD1, NRN1, NXPH4, ORAI3, PCED1B, PLAUR, PPFIA4, PPP1R3G, PTGS1, PTPRB, RAPGEF5, RNF122, SAMD11, SEMA4B, SERPINB11, SHANK1, SHH, SLC6A9, SRSF5, SRSF6, SUCNR1, TEP1, THSD7A, TLE2, TSC22D3, ULBP1, UNC5D, ZC3H6, ZNF596, ZNF831, ZSWIM4
Column: mmc2.xls-Supplemental_Figure_2_-_Two_2-Gene_name
Caption: the HCT 116 cell line and the H460 cell line. In Tables S1 and **S2**  Table S2. Genes with expression levels that are significantly different between methionine-addicted cancer cells and methionine-independent revertants in H460, related to Table 1

Genes (54): ASH1L, ASH2L, CAMKMT, CSKMT, DOT1L, EEF1AKMT1, EEF1AKMT2, EEF1AKMT3, EEF2KMT, EHMT1, EHMT2, ETFBKMT, EZH1, EZH2, HEMK2, KMT2A, KMT2B, KMT2C, KMT2D, KMT2E, KMT5A, KMT5B, KMT5C, MECOM, METTL21A, NSD1, NSD2, NSD3, PRDM10, PRDM12, PRDM13, PRDM15, PRDM16, PRDM2, PRDM5, PRDM6, PRDM8, SETD1A, SETD1B, SETD2, SETD4, SETD5, SETD6, SETD7, SETD9, SETDB1, SETDB2, SETMAR, SMYD2, SMYD3, SMYD4, SMYD5, SUV39H1, SUV39H2
Column: mmc3.xlsx-Sheet1-Gene_name
Caption: cancer cells reverted from methionine-addiction to methionine-independence (Figure 2B, Tables 1, S1, S2, and **S3**)  Table S3. Expression of genes related to protein methyltransferases in methionine-addicted cancer cells and their methionine-independent revertants, related to Table 1

Paper: PMC9010622
